Paper: PMC8755742
Gene lists read by software from the paper's tables and supplementary files (Rummagene). Names were converted to human gene symbols, whatever the organism studied; row order is not kept.

Column: 41598_2021_4050_MOESM5_ESM.xlsx-AF_Midtrimeterproteome_late-ear-SYMBOL
Caption: midtrimesters, of which the large majority (230, 97%) were down-regulated at late midtrimester (Table **S4**)  Supplementary Information 5
Genes (222): TNFRSF10D MMP9 THBS2 SCARF1 FAS CA3 UBE2N GPD1 APOB MPO NSFL1C JAM2 CFD F10 CCL14 HMGN1 UNC5D APOE SHC1 MDK SIGLEC6 LTF ALCAM EDAR SMOC1 RBM39 TNFRSF19 LGALS3BP APCS CST5 MRC2 NRCAM CD93 PPBP CNTN1 GDI2 CTSD NAPA JAG1 TPI1 CRP MET DCTPP1 NID1 REG1A RAC1 LYVE1 PROS1 LRP1B UNC5C FGG CD300C CRK GPC3 SPON1 EFNB1 VEGFA REN PIANP DSG2 CDON TFF1 ADAM9 UFC1 CCDC80 AMIGO2 CD200 SLITRK5 GRB2 CXCL16 AKR1A1 IGF1R NRXN3 TNC UBB PGLYRP1 BST1 ALPL SIRPA TNFAIP6 COLEC11 KDR CTSS FGFR1 FN1 TIMP1 MED1 CCL23 ISG15 ERAP1 BMP1 MRC1 CCN4 MMP2 APOM FSTL1 ENPP7 POSTN IL6ST SEMA5A TGFBI CDH5 NBL1 CD59 FLRT3 GRN DSC2 TIMP2 EPHB4 GNS NOTCH1 APOA1 LGMN TKT CAT EDA2R GP6 EFNA2 CADM3 CA1 A2M ACY1 SELP PI3 CNTFR APP EPHA5 CCL18 HAPLN1 CD55 GDF5 LCN2 SERPING1 CNTN4 ASAH2 S100A9 EFNA4 LPO F5 OLR1 RGMB ESAM SPP1 LSAMP PLXNB2 RELT TFF2 ERP29 RTN4R HTRA2 PLXNC1 SUMO3 DCN BGLAP PRKCD CA13 EPHB2 BMP6 JAM3 ULBP3 ANP32B CLEC11A FOLH1 CST1 RETN TGFBR3 GAS1 IGFBP6 CDH1 LTBP4 EFNB2 BGN IGFBP7 PLA2G2A IL1R1 FABP1 IGF2R RPS27A BCAM PLAUR SMPDL3A AFP ERBB3 EGFR CHIT1 SPARC IL18R1 FAM3B GPI HS6ST1 EFEMP1 PRSS1 PDGFRA NOTCH3 MIF IL6 MATN2 CD163 RGMA NRP1 REG4 ACP5 JAK2 FLRT2 C1R CTSZ IL17RC PAFAH1B2 SEMA6A TNFRSF1A ROBO2 EFNA3 CCL15 SPINT1 CLU LYPD3 DSC3 SECTM1 IL34 VWF EFNA5 CAMKK1

Column: 41598_2021_4050_MOESM2_ESM.xlsx-Table_S1-SYMBOL
Caption: gestational age in normal pregnancy (q-value < 0.1 and fold change ≥ 1.5) (Table **S1**)  Supplementary Information 2
Genes (298): MAPK3 MED1 IL19 THBS4 NCAM1 ALPL PLG MDK IL6 THBS2 MMP12 HSPA8 CFD TGFB2 CD59 FCGR3B CDH5 TGM3 MPO NOTCH3 CADM3 KLK13 TGFBR3 RSPO3 TGFBI ANXA2 PRSS1 SNAP25 POSTN EFEMP1 BOC GPT PAFAH1B2 PRDX1 CSF3 CA6 CD163 FGF20 CFHR5 GRB2 CFL1 KPNB1 IL36B MRC1 SFRP1 CRK CHRDL1 TXNDC12 IGFBP7 FLRT3 PLAU GPI NOTCH1 PRSS2 PTPN11 LTF C7 CSF1 IGFBP1 PIGR SIGLEC6 DKK3 TNFRSF21 LTBP4 OLR1 ANGPT2 CDON F3 CXCL6 APCS EPHA5 S100A9 SERPIND1 TNC CXCL8 PRTN3 IL1RN ROBO2 CRP RTN4R ISG15 ENO2 ERP29 PTN PGAM1 TYK2 CTSH IL17RA CCDC80 EPHA1 VCAM1 FGFR1 LYVE1 CST6 TGFB3 ESAM CTSZ CD209 AGT SERPINE1 TFF3 SERPINA3 SOD2 SPINT1 NID2 TNFRSF1A PLA2G10 FABP1 JAM2 F2 ROR1 SLPI SEMA6A S100A4 CDH1 MAPK1 SPOCK2 EGFR CTSS VEGFA MFGE8 SEMA3E LRP1 SPP1 CTSG PLA2G7 SLAMF7 DLL1 HSPA1A MMP2 PRL CD93 COLEC11 C1R HAMP GNS FYN LILRB2 YWHAQ HHLA2 LUM AMH STAT3 NBL1 GDF5 INHBA ANP32B AGER C3 FAM3B SERPING1 NTN1 BPI PRSS22 SHC1 SIGLEC14 FGF18 SLITRK5 SECTM1 KLK7 LBP DCN ARSA ARG1 IL1R2 ANGPT1 PDGFRA HGF CHI3L1 CLEC11A ACY1 FRZB TNFSF8 SERPINA1 IL17RC COLEC12 PPIA ANG FAS IGFBP2 S100A6 FCGR1A ACAN EPO CTSV EFNB2 CD177 CXCL1 LIFR HRG PRLR ANXA6 CD48 MATN2 MMP7 EPHB2 TFF1 PRKACA IBSP SMOC1 NID1 LYZ PARK7 TAGLN2 ERAP1 EFNA4 GAS1 NTN4 DSG1 GHR APOB CCL21 ANK2 XPNPEP1 CTSB KLK8 KLK5 FAM3D DSG2 TNFRSF19 ESD EIF5 SPARCL1 MB TIE1 COTL1 LRP1B UBC PDIA3 AFP ECE1 ICAM1 PRDX6 APOM ENPP7 MRC2 JAM3 LSAMP SIGLEC7 KLK11 GFRA1 CRISP3 NME1 CAMKK1 PGLYRP1 LYN CDH3 TPI1 PI3 ESM1 MIA CCL28 HSPB1 TNFRSF8 HAPLN1 RGMB CSF1R EFNB1 DPT FSTL1 GP6 F10 SPARC LGALS7 CNTN1 IL10RA C5 CTSC PPA1 SPON1 ECM1 DCTPP1 S100A12 ASAH2 CD27 WIF1 BGLAP CPE S100A7 ENO1 IGF1R DSC2 CTSD FN1 SCARB2 LGALS9 BST1 LAYN LPO LTBR UNC5D APOE TKT PAPPA SPOCK1 NRP1 EGF BMP6

Column: 41598_2021_Article_4050.nxml--SYMBOL
Caption: the midtrimester and TNL groups, while adjusting for fetal sex and maternal age, identified 3**2**  List of the top 100 amniotic fluid proteins that significantly change in abundance between gestational-age groups in normal pregnancy. The table consists of the gene symbol, protein name, direction of change, and fold change (Term not in labor vs. Midtrimester)LPOCA6LTFWIF1ALPLSPOCK2AGERCRPHAMPMPOMMP7SLPIKLK7PIGRCTSHCCL28EGFLYZNTN4CTSVTGM3TFF1KLK5ANK2CXCL1KLK11ARG1FAM3DS100A9IL36BANGPT1CTSGAPCSSERPINE1CTSSBPIIL1RNMED1COLEC12CXCL6MIACXCL8PDIA3PGLYRP1SCARB2GNSESM1TKTCHRDL1KLK8HAPLN1AFPLRP1BCLEC11AENPP7FTH1 FTLPRSS1DCNPLA2G7ROBO2SPON1TNCEFNB2LAMA1 LAMB1 LAMC1MATN2HGFSERPINA1DKK3TGFBIPGAM1C1QA C1QB C1QCNOTCH3PRSS2CD163LSAMPCGA CGBIGFBP1LTBP4EPHA5APOEMRC2F10TGFBR3ANP32BUNC5DSERPING1MFGE8TNFRSF21SPARCACY1ECM1CGA LHBEFNB1C1RNRP1FN1DSC2APOBSIGLEC14NBL1
Genes (95): APOB MPO CCL28 S100A9 SERPINA1 CLEC11A NBL1 CRP ECM1 UNC5D SIGLEC14 SLPI SERPINE1 ANP32B IL1RN NRP1 HAMP SPON1 FN1 GNS PRSS1 LRP1B APOE ESM1 BPI TNC MMP7 IL36B MED1 TGM3 ROBO2 ARG1 PRSS2 MRC2 FAM3D ENPP7 LPO AFP LTF TKT COLEC12 CHRDL1 CD163 SERPING1 TFF1 EGF KLK11 TGFBI ALPL CXCL6 WIF1 CA6 CTSG LSAMP KLK7 C1R LYZ PIGR EFNB2 ANGPT1 PLA2G7 CTSS MFGE8 EFNB1 ACY1 HGF LTBP4 PGLYRP1 KLK8 PGAM1 MIA MATN2 AGER SCARB2 KLK5 TGFBR3 CTSH IGFBP1 PDIA3 TNFRSF21 CXCL1 CXCL8 NOTCH3 CTSV HAPLN1 ANK2 APCS F10 SPARC EPHA5 DSC2 DKK3 SPOCK2 DCN NTN4
